Paper: PMC9982299
Source: Rummagene, which extracts columns of genes from supplementary tables. Genes are given as human symbols even where the study used another organism, and not in the table's order.

Column: mmc2.xlsx-Sheet1-Unnamed_10
Caption: site preference were shown to be significantly associated with the extracted motifs (Figure 5; **Table S1**)  Table S1. Top 50 informative motifs learned from DeepHTLV and also matching the known DNA transcription factors using the TOMTOM server
Genes (54): ZKSCAN5 ELF3 ZNF682 FOSL2 THRB ZKSCAN3 JDP2 PKNOX2 PATZ1 FOS NR1D2 MAFA RORA PPARD ZNF784 TFAP2A ZNF460 KLF12 RXRB SPI1 PPARG ZNF667 EHF GABPA JUN ZFP42 ETV1 KLF1 NR2F1 SP4 TFAP2C SP2 RORC BNC2 ZNF410 RXRG KLF7 NFE2L2 KLF16 MSANTD3 NR2C2 MTF1 KLF15 SPIB BACH1 PBX3 ZNF263 SP1 ELF1 MAFK NR1D1 KLF10 MAF KLF14
